Gene lists read by software from the paper's tables and supplementary files (Rummagene). Names were converted to human gene symbols, whatever the organism studied; row order is not kept.

Genes (6): CLC DEFB103B DEFB4A IL10 IL4 IL6
Column: jpm-14-00965.nxml-Table_3-Tissue_Factor

Paper: PMC11433168
